Paper: PMC8812634
Source: Rummagene, which extracts columns of genes from supplementary tables. Genes are given as human symbols even where the study used another organism, and not in the table's order.

Column: medi-101-e28738-s002.xlsx-proteinGroups-Gene_Name
Caption: Supplemental Digital Content
Genes (1430): DDB1 PRKAR2A H3C1 ADH5 FLOT1 PSMB7 PLAT TLN1 PSMA7 APOH RPS21 DDTL EEF1A1 MYADM NDUFS8 SMAD2 SEPTIN7 ENO1 ELMOD2 COL14A1 STIP1 RPL24 PCOLCE RPS3A CHCHD3 FUS TMEM109 LANCL1 IDH1 EPB42 COL11A2 CPN1 COL6A2 SEMA3D CORO1B FBN1 RPL13 RTN3 GNAS SERPINE2 GGH DNM1L ARPC4 BST2 MATN3 COX5A RPL35 C4B POR RPN2 RBBP4 VTN EHD1 HTRA1 FCGRT NAGLU RNH1 ESYT2 RPL34 PDCD6 STBD1 HINT1 PEPD PHB1 CPA3 TMOD3 MECP2 PRG4 PODNL1 HSD17B10 SNX3 CRIP1 HS3ST3B1 KNG1 FRZB CANX SLC27A1 QSOX1 CTSV PCMT1 ACTR3 CHID1 ASAH1 FN1 CCL18 PDLIM5 SLC25A1 ITGA6 ANOS1 PGM2 TK2 RCN3 AKR1B1 CST3 RPLP1 LAMP2 AP3B1 DNPEP STT3A IQGAP1 ACADM NDUFB1 LRP1 CA2 AK1 CPQ ATP6V1A HYOU1 ATL3 RAB14 RPS7 GLG1 CYGB NID2 RPL13A C2CD2 RPL31 HSPE1 PGK1 COASY NDNF PGD PLD3 RBBP9 PURA PSMC2 AGT ERGIC1 RPL8 DSC3 SLC29A1 TMX4 RPL22 GDI2 THBS1 ALAD LIPE PEF1 TMX1 CRYZ MPO PTMA TUBB2A SF3A2 CFL1 DPP7 CAVIN3 ACAT1 IGFBP6 PHYKPL IAH1 RAD23B DECR1 ITIH2 HSP90B1 SLC25A20 AK3 PSMB2 PGM1 CFD APOC1 PFDN6 SLC43A3 TIMP3 S100A8 MOGS ANXA1 RAB6A NRAS FKBP11 CORO1C DYNC1H1 COMP SERPINB6 VARS1 GDF5 PFN1 CCT6A SERPINA1 FERMT2 PROCR MYL9 C19orf84 H2AC4 PSME1 TRPV4 CDH13 MGST3 TNC RAB1B TSPAN6 NAPA RPA3 HEBP2 THBS4 SERPINH1 DPYSL3 ECH1 CNN2 IL17B AGR2 GSTP1 PXDN PSMC4 MT-ATP6 TFG AP1B1 ELAVL1 COL5A2 RACK1 CCT2 ITGB1 CACNA2D1 ORM2 MXRA7 C1QB TPM3 DLD HLA-DRA ARHGAP1 S100A4 GDF10 SULF2 RETSAT RPL23A APCS RPL11 HNRNPA2B1 COX7A2 P4HB TPM2 CFI BLMH VASN PPP2R1A TNS2 CAPN1 ALDH4A1 CRYAB HSPA9 AZGP1 GUSB NNMT TPSB2 DNAJB1 SNTA1 ABI3BP SYNGR2 SNRPB TPD52L2 PRKACA EIF3I CD59 RSU1 DDAH2 PPP3CA PCK2 SH3BGRL3 UBE2V1 FKBP1A DPP4 ME1 VAT1 RPL4 FUBP1 NDRG2 HADH RPS28 EIF3F MGAT1 DAD1 PICALM RNASE1 LRPPRC COPS3 GREM1 SUB1 NIBAN2 TRARG1 OTUB1 PFKP A2M PTPRM LMF2 KPNB1 RPL23 PDGFC ANXA4 PABPC1 SNRPD3 RTN4 MLEC CNRIP1 APEH RPL12 RARRES2 H1-3 CFHR4 HP CDH11 FAH IGFBP2 SEPTIN2 COPS5 C2 GARS1 CHMP4B VDAC1 FGFBP2 APOOL WDR77 PALM MACROH2A2 C18orf63 PSAP PRDX4 YWHAE SNX5 CALU TPPP3 PDIA4 ALDOC RPLP0 CAND1 YWHAH GSTM2 ARL1 PRKAR2B PCOLCE2 GNPDA1 SERPINA3 RBP4 ACTN4 APOF CD5L TMED2 STT3B MIA BPGM CA3 GAA CALR MATN4 HRG CSRP2 HNRNPA3 STOM PCYOX1 PC S100A11 TMED7 AKR1C2 GPD1L CTSD MMP14 RPSA RPS20 COPB1 BZW1 OMD TMSB10 EHD2 UFD1 SFRP1 FBLN7 LDHB COL3A1 DDX39A SNRPA LGALS3 SERPINA6 GAPDH LAP3 TMA7 PFDN1 ATP5PB ALDOA REXO2 RPL28 ATP5PD SEPTIN9 PLIN4 BSG OGN HSPA12A CD99 TF EDIL3 CAB39L HNRNPD OLFML3 C4A VCAN RANBP1 SAMHD1 ALDH5A1 CCT7 HSD17B12 ASPN PLEC RHEB CCT4 CAT SURF4 MVP ECHDC1 SQOR LCP1 NDUFV2 MTCH1 MDH2 HLA-DRB1 RPS4X ECRG4 ENPEP PRDX3 TNS3 BAG6 CALD1 ERH CRLF1 LAMB2 RAB11B SELENOP SLC25A6 TPI1 SDHB ALPL C1QA HSPB1 CPVL RPS18 PRDX1 AIFM1 TGM2 PPIA SND1 SPTBN1 ALDH2 CMA1 TAGLN S100A1 ACTA2 DYNC1I2 SLC4A1 SNED1 HNMT COL9A1 VCL SULT1A1 VAPA SAE1 COL15A1 PTX3 CEMIP MCAM AP2S1 ANG OLFML1 UQCRC1 RGN KCTD12 SERPINA5 GSTM5 XRCC6 BDH2 RPL6 GNAI2 RPL18 SDHA VIT VPS29 ISYNA1 MAPK1 TUBB6 BLVRB TXNDC12 LAMA5 SLC44A2 SOST ADRM1 TUBB2B NOTCH3 TSN GBA1 ENO2 RRAS SERPING1 C8B GOT1 CLEC3B PDCD10 PDGFRL COX6C APOC3 CPNE2 HS3ST1 CAVIN1 RTCA COL16A1 TALDO1 RPL29 GLO1 SERPINF2 PSMD6 EFEMP2 PKM ATP5F1E PSME2 CP SMOC1 TMED9 SORBS1 NDRG1 TMSB4X CCS SCCPDH GYG1 FGB PAFAH1B1 SNRPF CRIP2 VASP PPT1 SPCS3 NFIB CD9 APOM DYNLRB2 HEXA LIN7A DDX1 CFH C1QTNF4 FABP4 NES SERPINA7 FSCN1 PHB2 LAMA4 HSPA8 H1-10 H1-2 CHST3 CCL14 EEA1 FIS1 CKB ARL3 CALM1 SCIN EHD4 TPM4 F2 ARPC3 CHI3L1 POSTN ACOT13 SRP9 GPNMB ARPC1B ALDH1A2 BCAP31 SRPX KRT2 PTGR1 HMGA1 RUVBL1 PDIA3 UGP2 MNDA ACTB SEMA5B APRT HLA-DRB3 HM13 THY1 PARK7 RPL26 LYVE1 RPS15A RECQL ANXA5 AMPD2 TXNL1 ACTR2 ARHGDIB CSTB CD47 EMD PODXL UBE2V2 TCP1 GSR MAMDC2 SSR4 CNP SEPTIN11 GGT5 GOT2 COPB2 HPRT1 CYCS ATP6V1H CFB PLBD2 CDC42 GPX3 MAOB H1-5 CILP AK4 NPEPPS H3-3A SPTB ATP6V1B2 CTNNA1 RBMX PRXL2A CTSB DLST SLC25A24 PGRMC1 VPS35 ALDH1A1 ZG16 FMO3 CTSZ PSMB1 PSMB5 MXRA8 DYNLL2 MXRA5 LTA4H HBA1 UBA1 HEBP1 TMBIM1 S100A6 PLOD2 APOA4 HIBADH SYNCRIP HBB MYO1C PRKAR1A LTBP2 LAG3 LMNB1 RPS24 RBP7 RPS14 ARCN1 GNS ECM1 EWSR1 ISOC1 ARF4 ARPC5 WARS1 AZU1 MAT2B PSMB6 ITGA1 CXCL10 CFL2 PDHB MRC2 SFXN3 CAPZB ACTR1A HK1 DCN RPS26 RIDA CEPT1 PPA1 VIM GFUS HNRNPC RAB5C ITGAV AOC3 SMOC2 MMP9 RPS9 GPD2 GNG12 PCBP2 G6PD DBN1 PPCS USP14 RAC1 LOX MTAP RPL19 SNCG GFPT2 SLC25A3 LIMS1 HNRNPA1 LOXL3 FGA HADHB FLOT2 ATP5F1B IARS1 SDCBP C8A JCHAIN PHOSPHO1 LXN ACLY AEBP1 SOD3 RPS16 RPS25 ITIH3 EIF3B PRDX6 H4C1 QDPR TNS1 DBI YWHAB RHOC EIF2S1 MARCKS CD34 FAU ITIH1 PSMD8 CDH1 RPS6KA4 KRIT1 ACO2 CD63 THBS3 MIF RAB3D SERPINC1 COL22A1 CRYL1 CKAP4 RPS2 DCTN2 ARF6 KIF5A UBE2N ACP1 OXSR1 HNRNPU SERBP1 ALDH3A2 RPL7 PCBP1 CPNE3 CPAMD8 CTSC DPM1 ARHGAP31 GCDH MAOA GPX1 ACADVL PPIB AKR1A1 DNAJC3 DDRGK1 ERLIN2 RPL17 TMEM263 HSPA5 DARS1 AKAP12 NCAM1 GNG5 DPYSL2 TTC38 MTCH2 PEBP1 SEC61A1 PSMC1 COPS8 HP1BP3 HSPD1 ATP6V1E1 F10 PDXK DLAT CAPNS1 GSTO1 CLIC4 AFM FMOD HADHA UBE2D3 PRDX2 APOA2 H2AZ1 KRT19 CXCL12 PCBD1 NSF MYH10 IVD SEC61B THBS2 CHMP1B CYFIP1 CHAD MACROH2A1 CFHR5 PPIC BCAM HSP90AB1 ETF1 BGN NDUFA2 GPC6 ST13 ATIC TNFRSF11B RPL27A RRBP1 CD109 FKBP10 HAGH VDAC3 GALM ILK UCHL1 NAP1L4 XPO1 PGAM1 PLXDC2 VWA1 PAFAH1B2 MMP3 ATP1A1 NAXE APOA1 NUCKS1 CSRP1 TGFB1 CYBRD1 TPM1 CMPK1 PRAF2 PRPS1 MAP2K1 MYDGF TNXB MMP2 UQCRC2 PLIN3 TOLLIP NNT TMED4 HNRNPK MYO1D PABPC4 RAB2A AHSG GORASP2 PLPBP RPS3 SNRPD2 PYGB EIF2S3 SH3KBP1 PTGDS CYB5R3 ACTG1 AK2 COL2A1 TSPAN3 SRSF2 RAB1A CYBA HLA-C RALA ARPC2 HPX NPTN VKORC1L1 LBP COL4A2 ITIH6 STC2 C3 CD44 PON1 PSMD13 FTH1 MELTF RNASE4 CCDC80 HTRA3 PPP2CB ATP5F1D MAP4 PAFAH1B3 HSPA4 APOE ITIH4 LMAN1 SRPRB ADH1B LGALS3BP ATP1B1 CLTC PSMB9 FABP5 CAPN2 ESD PRCP CLEC11A MEPE RAN TMT1A C4BPA IST1 ARL6IP5 RUVBL2 CDIPT CAP1 FARSA RHAG KRT1 UGDH IMMT GPS1 DHRS1 ACSL1 DKK3 RPS6 RPS12 RPL5 COPG1 PTBP3 EFEMP1 FETUB DCXR CLU GBE1 ADSL DPT CRP F12 COL5A1 TMEM245 NQO1 P4HA1 MFGE8 PLIN1 FGF2 WBP2 UFM1 SPON2 MGST1 RPL15 RAP1B EIF3E HBD IDH2 APOC2 ARPC5L CSPG4 PDCD6IP FKBP3 PAPSS2 HEXB AP2A1 SRPX2 ANGPTL2 ESYT1 LAMB1 RPL36 LECT2 GLOD4 LVRN MRC1 ANXA6 LAMC1 RPL18A CTTN RPL35A PSMD12 MSN IGFBP3 RPS5 YWHAG ORM1 LASP1 HSP90AA1 LGALS1 RPS8 TOM1 RPS11 GPD1 STX7 SEMA3B FERMT3 AP2B1 CTBP1 COL6A1 TUBB ATP5PO SCRN2 HDHD2 ATP5PF APOL1 C1S PYCR3 C7 CNDP2 ATP5MG HSPB6 COL4A1 FIBIN EIF3K DSTN PRSS1 S100A10 EZR CCN2 CPPED1 CCT8 DCTN3 TINAGL1 CTSF LMAN2 ATP5F1A PTPA SLC2A1 GRHPR TMEM43 COL10A1 IBSP CDC37 LDHA RPN1 SSBP1 FAM3C C5 PAICS CD93 PROS1 PRELP ANXA2 ME2 FBXO2 ABHD5 TLN2 PLOD1 GNB1 COL11A1 KRT5 IKBIP CLEC3A SERPINF1 GNA11 CAPG RFTN1 ATP6V1G1 ASPH OGDH CILP2 FAHD2A DEFA1 FTL SERPIND1 PRKCSH HAPLN1 COL12A1 LNPEP COL18A1 PLA2G2A PSMA3 RAP2B IGFBP5 SLC14A1 CCT5 MICOS10 RTCB CUTA COL1A2 NDUFS1 LNPK LSM8 MYH11 IFI16 SNX1 ILF2 ALDH6A1 KRT9 SOD1 PARVA FLNA RDX SOD2 ACOT1 HIBCH COXFA4 PSMC3 GSN RNASE3 NRP1 PSMB4 HAPLN3 RTRAF TKT TXNDC17 DDOST NUCB1 MPDU1 WIF1 SEC31A S100A13 UBB PFDN2 NDUFB11 H1-0 ALB CAV1 TMEM119 PTGES KHSRP TUBB4B EMILIN3 ETFA FASN EPB41L2 SPR ATP2B4 CA1 H2BC26 PTER CADM1 RPL30 CAMK2D AHNAK PSMD11 ASS1 SIL1 CTNNB1 SAA1 CYB5A ATP5ME CTHRC1 TIMP1 COX6B1 NT5E ATP1B3 VWF AGRN HMGB2 NIT2 GLUD1 DNPH1 PDHA1 ENPP1 EEF1E1 AGPAT2 GPI WDR1 XRCC5 ANXA7 YWHAZ TXNDC5 RALB CORO1A MAT2A TYMP YWHAQ DHX9 EEF2 SRSF1 GHITM RAB7A PDIA6 ETFB LYPLA1 KANK2 ALDH9A1 ADARB1 PDLIM1 ZMPSTE24 COL9A2 COL1A1 PYGL ACAA2 SRSF3 ABHD14B SRI MT-CO2 CHST6 MMP1 SYPL1 DIABLO MGP SGCD MYL6 SCRG1 C6 PPIH GSTK1 PGLS TMED10 IMPA1 SLC25A11 ACAN GUK1 BCHE SERPINA4 DNM2 COTL1 KRT10 LUM SUCLA2 C1QC EIF5A HLA-A HNRNPH3 PSMA5 PLTP HHIPL2 CBR1 DCTN1 CRTAC1 KLKB1 PFKL SAR1A AKR7A2 EML3 TUFM SRM PRKDC H1-4 CPM HBG2 HNRNPL EPHX1 FLNB C9 SPTAN1 COX4I1 PLCD1 ATP5MF SEC23A RAB21 ACTN1 SACM1L ITGA5 GSTM3 CHADL RAB31 LEMD2 RPL10A SPON1 ACY1 ACO1 DNAJB2 PNPO TPT1 SPP1 F11R CAVIN2 PRDX5 SERPINB1 NPNT TUBA1B ATP2A2 HNRNPM APOB ECHS1 ECM2 NID1 EEF1D MYG1 RPLP2 AMBP HSPA1A EIF4A1 RALY RPS13 CD36 RPL27 EFHD2 ACADS VDAC2 GANAB SAA4 PHPT1 PSMA4 ADK NUCLEOLIN ERAP1 APOD NCLN APEX1 ARF3 SUMF2 ERP29 HMGN1 ADD1 PLG C1R LRG1 SEPTIN10 REEP5 GALE SEC22B CLTA FBLN1 LMNB2 LTBP1 F9 RPL3 CES1 HSPG2 CYTL1 SELENBP1 PSMA6 NAGK RPL7A CCT3 FH SLC44A1 SCARB2 TXN ECI1 A1BG KARS1 MYH9 CYB5B USP5 CD81 GNB2 VPS26A RAB10 FHL1 ALDH7A1 NPM1 SLPI AP2M1 CS LMNA IGF2R ANXA11 ANPEP VPS4B TGFBI BPNT1 TPP1 CLTB GNG2 F13A1 SUCLG2 ISLR RCN1 GART SERPINE1 GDI1 EMILIN1 PSMA1 MTHFD1 CLIC1 APMAP PSMD5 P3H1 COL6A3 ANK1 CHPF B3GNT7 GALNT2 ERP44 ARHGDIA SFPQ TRIM25 SUMO3 MDH1 SLC25A12 NUTF2 RPS19 FGG SH3BGRL PSMC5 CAPZA1 LOC102724023 PGRMC2 TAGLN2 PHGDH PLS3 HBG1 ARL6IP1 FBLN2 GET3 EIF4H IGF2 ADIRF LYZ ATP5F1C CPB2 EEF1G BCAT1 OAF CAPZA2 HNRNPDL C8G BLVRA MYL12B TSPO TTR PA2G4 LAMP1 GC MRPS34 MATN2 DDX17 PKD1 GPLD1 FKBP2 ITIH5 AHCY H2BC12 SRP14 VCP

Column: medi-101-e28738-s002.xlsx-proteinGroups-PG_Genes; medi-101-e28738-s001.xlsx-sheet1-PG_Genes
Caption: Supplemental Digital Content
Genes (1384): HSP90AB1 VDAC3 F11R MYL9 ATP5MG SCARB2 SEC31A MRC2 KLKB1 FKBP1A ATP6V1H FARSA CA3 KARS1 HEXB TIMP3 CD99 MLEC BCHE STX7 LIMS1 ALDH2 FABP5 NPEPPS C1QA COL6A3 SRP14 LRPPRC HSPB6 SERPINC1 HEBP2 TMEM43 EEF1D F12 S100A6 MGP DBI PGK1 AMPD2 FERMT3 CANX SNX3 TPM4 HAGH RPS7 AEBP1 CYB5R3 RPL5 IFI16 GNAS EIF3B TPM3 ENPP1 DECR1 RAB21 RBP4 NIT2 ALAD SLC44A2 ERAP1 PCBP1 RPL28 ESYT2 BCAM PCK2 MIA SEPTIN10 CD44 GNB2 CFL1 MSN SORBS1 ME2 SND1 GC PKD1 ARF4 TUBA1B TMEM245 SLC25A20 GSTM2 RHEB HBD MTHFD1 P4HA1 C8A TSPAN6 KRT5 PDHB YWHAQ SEMA5B CYBA TMEM263 THBS3 PSMB1 ACAA2 LTBP2 HSPD1 PRDX1 STT3B OMD TMBIM1 PNPO APOB ITIH4 ANXA4 FKBP10 ME1 APOOL ITIH1 NT5E PDHA1 CRIP1 C4A HYOU1 KCTD12 MAMDC2 DARS1 NDUFA2 LAMB1 SPTAN1 RPL7 MAOB PSMB4 ECHS1 NSF RANBP1 LGALS3BP MOGS NPTN CBR1 RPN1 APEH ARL3 PFDN6 ASS1 PFKP IKBIP VIT UGP2 MYADM CADM1 FUBP1 TALDO1 BLVRA COL12A1 PCBD1 BLVRB ANGPTL2 PRG4 LRG1 NCLN MMP9 PYGB PAICS TYMP CAVIN1 ACY1 S100A1 ZMPSTE24 LAMC1 EIF3F AP1B1 FIBIN CD81 H2BC26 VTN SH3BGRL ARPC5 CAP1 TXNL1 HPRT1 TINAGL1 SNED1 SNRPD2 TMED4 C8G ADSL POSTN AFM AK4 PA2G4 PSMD6 RPL13 CFH CAPZB ALB PYGL RBBP4 LYPLA1 PDCD6IP CHID1 C5 HMGA1 FASN HSP90B1 ALDH7A1 ANXA2 MDH1 KRT2 ERP29 IMPA1 EHD4 RALA SCIN LGALS3 PSAP CKB SPTBN1 CALU HSP90AA1 VARS1 CAPZA2 PFDN2 MTCH1 PSMB5 SERPINF2 NAXE REEP5 LECT2 LBP RPL11 PLXDC2 PDIA3 REXO2 PSMA3 HPX IDH2 RPS9 ATP5PO GPD1L S100A10 CILP HIBCH EIF3I TIMP1 EIF3E ACOT13 SERPINB6 ATP5PD RPL18A RARRES2 RPS12 BGN SDHB SEC61B SCRG1 HNRNPH3 COL6A2 RPS19 DPYSL3 CTSC HSPA4 ABHD14B ALDH1A1 S100A8 CCL18 GNAI2 OAF CAPNS1 RPLP1 CHST6 COX6B1 PSMD13 CRP FBXO2 NAP1L4 RPL19 SOD2 COL4A1 NUCLEOLIN YWHAB PGRMC2 HSPA12A FGB NES CES1 ANXA6 RPL23 RAP2B RPL10A CORO1C VPS35 RPS15A OLFML3 YWHAH GPD2 SEC23A GNG12 LCP1 UGDH ANXA1 HLA-DRB1 LMNB2 AIFM1 CRIP2 C8B LXN THY1 GPX3 C4B ILF2 MYL6 MXRA7 RAN RAB5C APOE PRKCSH VASP RPS5 CAPG FETUB OGN AMBP F13A1 PDCD6 IVD PSMC4 GCDH CYFIP1 SERPINA3 RPS8 AOC3 EMILIN1 ATP5MF SLC25A1 EFEMP2 DDX17 GSTM5 BAG6 ARPC3 SQOR MACROH2A1 TLN2 ASAH1 SLC25A12 PLEC NDUFS1 SNRPD3 EDIL3 SLC25A6 COX4I1 FTH1 ATP1A1 RPL23A CPN1 ACTG1 SAR1A ALPL CA1 LANCL1 TNS1 TSPAN3 ATP6V1G1 GDF10 FGA CAND1 TPT1 HHIPL2 GPS1 DCXR ERLIN2 CLTB GNG2 H1-2 EIF4H CPNE2 TNC DPM1 PRKAR2A SLC44A1 CXCL10 SLC25A11 DKK3 PXDN ETF1 GAPDH FBLN1 ARPC2 PSMC5 WDR1 TMX1 SPTB CORO1A GLUD1 HMGN1 FGFBP2 ACTN1 PRDX2 SMOC1 LAMA5 APOC3 CNDP2 RPL18 PSMC2 PLOD2 DDOST PRPS1 NDUFV2 GREM1 PTER RPS3 ABI3BP RPL34 COL4A2 AKR1A1 PLS3 SELENBP1 EEF1G RPL13A CNRIP1 CPB2 GPC6 AGRN COL11A1 ISYNA1 SUCLA2 SRPX ARL6IP5 WDR77 DSC3 CD109 TMEM119 C9 PICALM ECH1 CTSZ TAGLN DCN PPP3CA RCN1 LIPE GET3 CRLF1 GOT1 DCTN3 PAFAH1B3 CYGB CLTC PSMA6 RDX CFD SERPINA4 TLN1 OGDH FMOD TPP1 MELTF SLC29A1 APOC2 HP1BP3 RPS14 SRPX2 CPA3 MT-CO2 BCAT1 TPD52L2 PGLS HNMT PTMA SFXN3 SRSF1 GPLD1 C3 ORM2 PARVA CAMK2D PODNL1 STT3A DLST PRDX5 EIF4A1 PRAF2 MAP4 JCHAIN CALR DPP4 SLPI COL6A1 AP2A1 NQO1 QSOX1 APOA4 SSBP1 LAMB2 IGF2 CTSF CTNNB1 PPIB MTCH2 ACAN DPT SCCPDH TUFM YWHAZ DHX9 H1-10 PRELP COXFA4 PLD3 RAB3D MECP2 RTRAF USP5 COL9A2 HIBADH ITIH5 UBE2V1 PPT1 CCT7 VPS26A MCAM MAT2A RPL15 EHD1 GNS ARHGAP1 MYG1 CAPN2 RTCB PROCR KPNB1 CFHR5 COL10A1 UCHL1 RPL8 AZU1 ACTB ATP5PB CXCL12 ITGAV ACSL1 TF TPM1 FABP4 F2 HBB DIABLO CYTL1 PLOD1 ERP44 COPS3 CRYZ APOD PCBP2 PKM SERPINB1 UQCRC1 IAH1 PFDN1 VWF SPON1 MXRA5 PCYOX1 PRDX3 COTL1 TMT1A PLIN4 GNPDA1 MARCKS ASPH ANXA5 RAB1A TUBB6 SH3BGRL3 TMOD3 SAMHD1 SERPIND1 TAGLN2 VWA1 CILP2 SEMA3B VKORC1L1 PGD COL11A2 ARHGAP31 SRSF3 FAHD2A RAB11B RPS20 GSTM3 CLEC3A SPR LMAN1 PLBD2 HADH RPL27 MT-ATP6 PGM1 GALNT2 RPS4X GANAB GSR PLG PDGFC MFGE8 HLA-A ATP5F1A ATP5F1B LRP1 HBA1 AKR1B1 GGT5 GOT2 UBE2V2 PPCS CCT8 MATN3 APMAP PEPD TNFRSF11B HEXA HSPB1 MGST1 CDIPT HINT1 USP14 AK2 GSTO1 PCOLCE2 RPS25 PPP2R1A APOH SUB1 KANK2 H1-5 F9 NDRG2 HNRNPK TMED2 CRTAC1 RNASE3 BLMH NDUFB1 ARPC4 CEPT1 NRP1 AK3 CEMIP SF3A2 CCL14 LMAN2 MVP COMP FHL1 COL14A1 MYO1C DYNLL2 SLC25A24 DDB1 SH3KBP1 TNS2 FKBP11 FMO3 DLD SLC25A3 LNPK EPB41L2 EMILIN3 FLOT2 RPL30 GYG1 ALDH5A1 TGFBI CCT3 GPX1 PSMC3 CTTN OLFML1 PGRMC1 PGAM1 C7 SERBP1 PTPRM NUTF2 CCS MAT2B NDUFB11 FGF2 CAPZA1 TMED10 HSPA5 PAPSS2 YWHAG RPL36 RPL17 H3-3A XRCC6 IQGAP1 ARHGDIA GLOD4 PSMD12 SFRP1 PSME2 TXNDC5 CYB5B ATP1B1 SPCS3 APEX1 TGFB1 PSMC1 NID1 BDH2 PFKL GDI2 ITIH3 CLIC1 VCAN AHSG SFPQ GLO1 HSD17B10 SRP9 ATP6V1B2 LAP3 PCOLCE C6 FLNB ACTN4 FGG HSD17B12 ERH NNMT TXNDC12 EEF2 GBA1 GLG1 SERPINE1 MXRA8 EIF3K RPS3A ANOS1 ASPN FLOT1 ANXA11 VCL LTBP1 MYH9 ABHD5 PHOSPHO1 SERPINA1 CCDC80 PC VCP RAB14 RPL3 GUSB TSPO MATN2 CKAP4 DSTN TTC38 COPS8 LYVE1 ATP1B3 SUCLG2 ACO1 LDHA DAD1 ACAT1 CSPG4 THBS4 UFM1 C1R APCS DNAJC3 SACM1L PHB2 TUBB2B ALDH4A1 GSTP1 G6PD PRKDC GNA11 IL17B ATP5ME MAOA HLA-DRA ANG VPS4B FUS RPL7A CLEC11A C1QC DNPH1 MRPS34 NPM1 UQCRC2 GALM WIF1 EML3 SLC2A1 PPIH S100A11 TUBB4B SIL1 AKR7A2 RAB10 PTGES FBN1 SEC22B SOD1 RPL4 STBD1 APOL1 TMA7 HP COX5A CALD1 MGST3 PHYKPL PAFAH1B2 APOC1 AKAP12 CAB39L EEA1 HSPA9 ORM1 HMGB2 CTSD SERPINF1 SOD3 CPAMD8 PTPA CPVL SCRN2 FAH OXSR1 COPG1 COL15A1 PDLIM5 ELMOD2 DBN1 A1BG RTN3 SRM GHITM PGM2 ACP1 XRCC5 VPS29 RAD23B PODXL CLEC3B S100A13 LAMA4 ADD1 HNRNPA3 RBP7 HADHB SELENOP MICOS10 RPL35A COL2A1 CPPED1 ESD PTX3 TPM2 ECHDC1 CSRP2 RRBP1 C19orf84 NDRG1 MTAP MYO1D COL5A2 RPA3 QDPR ARF6 MMP3 ECM2 ATP2B4 AGT COL3A1 BPGM SDCBP LAMP2 APOA2 RPS13 CLTA PDIA6 PSMD5 RPL22 CCT6A LOXL3 TRARG1 ADRM1 GSTK1 TOLLIP TMED9 GNG5 POR RPS16 TFG RPN2 TUBB2A UBA1 AP2B1 STIP1 COL16A1 IGFBP6 RPS28 HNRNPA1 PSMD11 RECQL GSN EPHX1 CHMP1B ITGA1 SERPINE2 RPS2 CTNNA1 HBG2 SUMF2 DNAJB2 GBE1 PRKAR2B GFUS GPD1 PSMB9 FAM3C HAPLN1 MGAT1 HTRA1 RALB YWHAE ATP6V1A CLIC4 CP PABPC4 VDAC1 NUCKS1 MAPK1 ENPEP RPS21 LGALS1 DNM1L TMED7 MPO ALDH9A1 HK1 RBBP9 RNASE1 COASY DHRS1 LTA4H RNH1 AZGP1 ITIH2 HSPE1 IGFBP2 CYCS ACO2 SYNGR2 STOM HS3ST1 HM13 ARPC5L CHMP4B ADH1B RPL12 SMOC2 PSMB6 PHPT1 COX6C SERPING1 ZG16 CSRP1 CD34 PSMB2 HTRA3 CCT4 PDXK MACROH2A2 AP3B1 CST3 ITIH6 SAE1 CD5L ADIRF MYDGF AP2M1 PSMA7 GAA CYBRD1 IARS1 NID2 PSMD8 CRYL1 HNRNPC VIM LASP1 PSMA1 DDRGK1 RTN4 PRCP LOX ST13 FRZB NIBAN2 COL22A1 PROS1 ATL3 ANXA7 RSU1 EEF1E1 SDHA ALDOC COPB2 CPM CAVIN3 NCAM1 SAA4 SPP1 ACOT1 RETSAT PLIN3 PSMA4 KHSRP EHD2 S100A4 MEPE ANK1 CAVIN2 RPL27A FKBP3 LDHB CFB DYNC1H1 SEPTIN7 FH PLAT FERMT2 PYCR3 CD59 TMEM109 KNG1 PRDX4 P3H1 IGFBP5 ITGB1 CRYAB VDAC2 HAPLN3 APRT VASN SEPTIN11 H4C1 HNRNPA2B1 RPS18 RALY GPNMB MYH10 CTHRC1 TCP1 HNRNPM EPB42 TNS3 CDC37 TK2 RNASE4 ADK ACTR1A TPI1 EFHD2 GALE B3GNT7 CHI3L1 PEF1 COL18A1 STC2 CLU PALM ACTR2 CCT5 PLA2G2A ARPC1B FCGRT ALDOA HNRNPDL RBMX SERPINA6 KRIT1 APOF RPL31 MAP2K1 SNRPF IDH1 LMNB1 SRI NPNT SERPINA5 LMNA FLNA LAMP1 H1-4 ADARB1 LMF2 RPL29 RAB1B RPS6 GGH RHAG PABPC1 CMPK1 RGN COPB1 C1S ACLY NAGK C2 PCMT1 PTGDS IGFBP3 SEMA3D RPLP2 CMA1 SYNCRIP RAB7A IGF2R CACNA2D1 ELAVL1 TOM1 TSN GDI1 EMD LNPEP EFEMP1 SSR4 C4BPA DNM2 COL1A2 TTR SNRPA TKT SULF2 ETFB CCT2 PDLIM1 SPON2 NAPA SERPINA7 CAT AHNAK NNT HSPG2 HLA-DRB3 KRT9 PLIN1 RAB6A RAB2A COL5A1 PLTP TNXB PRSS1 WBP2 CS SNCG RUVBL1 CFL2 HEBP1 SOST ECI1 ARL1 SYPL1 FSCN1 BSG LYZ CFHR4 SLC43A3 DYNC1I2 MMP1 PLCD1 RPLP0 PRXL2A ATP5F1C GRHPR ISLR TUBB TGM2 CUTA PPIA COL1A1 FBLN7 RRAS HLA-C CDH11 ITGA6 SGCD SRPRB H1-3 MIF MMP2 WARS1 KRT1 CORO1B SNX5 BCAP31 CHST3 CHAD CAV1 PHB1 CHADL A2M CHPF RPL35 CDH13 APOA1 LSM8 SEPTIN9 SNX1 MDH2 C2CD2 PFN1 ISOC1 SMAD2 ALDH1A2 HADHA NDNF PAFAH1B1 C18orf63 EZR THBS2 ATP2A2 DNAJB1 GDF5 DCTN2 GARS1 CDH1 PARK7 CFI DNPEP COL9A1 HNRNPU FTL F10 RPSA IBSP ILK IST1 ADH5 ATP6V1E1 AP2S1 MYH11 PHGDH RPL6 TXN RACK1 PPA1 CPNE3 EIF2S1 CAPN1 RFTN1 ECRG4 SLC14A1 MRC1 IMMT ESYT1 MMP14 CHCHD3 ATIC FIS1 CPQ MPDU1 VAPA RIDA ANPEP HRG CCN2 SEPTIN2 CTBP1 BST2 CDC42 HSPA8 AK1 CNP CD63 ENO2 AHCY THBS1 LVRN ARL6IP1 RCN3 NDUFS8 CA2 MNDA SURF4 ARCN1 TMSB4X TRPV4 TXNDC17 BPNT1 RPS11 SLC27A1 HDHD2 CTSB EWSR1 PRDX6 GART RTCA PSMB7 APOM OTUB1 GNB1 GPI FBLN2 RAC1 ENO1 PEBP1 COX7A2 LAG3 PDGFRL CD47 HNRNPD ITGA5 FKBP2 UFD1 FN1 EIF5A CD36 XPO1 ECM1 DPYSL2 C1QTNF4 HNRNPL PLPBP C1QB AGPAT2 CD9 PON1 PTGR1 COPS5 PURA RUVBL2 MATN4 CSTB RPS24 FAU DPP7 ALDH6A1 GUK1 ACTR3 ATP5F1D RPS6KA4 SLC4A1 H1-0 PDIA4 ACADS ETFA NUCB1 ARHGDIB ACADVL PDCD10 GORASP2 ATP5PF DDAH2 ACADM NAGLU SERPINH1 VAT1 DCTN1 KIF5A TMX4 TMSB10 BZW1 PSME1 KRT10 LEMD2 HBG1 PPIC CYB5A ERGIC1 PSMA5 LUM DLAT SEC61A1 CNN2 ALDH3A2 DDX1 TPPP3 TRIM25 RPL24 P4HB NOTCH3

Column: medi-101-e28738-s004.xlsx-query2map-Name
Caption: Supplemental Digital Content
Genes (55): AKR7A2 ARF4 PSMC1 KRT1 SORBS1 LUM PSMA1 PLOD1 CFH CAPZB G6PD ANGPT2 HSP90AB1 EEF2 SFRP4 IGFALS CS DPYSL2 APOH SNRPD3 HSPG2 DCN CDH1 RAC1 ACTA2 CCL1 BMP3 ARPC4 DNAJC3 PSMB4 CLU CXCL12 UQCRC2 FLNA ANPEP PLTP CTSZ UQCRC1 COX7A1 ALDH9A1 CHST3 SERPINA5 FMOD VCAN HADHB HADHA TIMP1 LBP CST3 VCP IQGAP1 FN1 CD47 CHAD DCTN2
